Paper: PMC6932904
Gene lists read by software from the paper's tables and supplementary files (Rummagene). Names were converted to human gene symbols, whatever the organism studied; row order is not kept.

Column: aging-11-102521-s001..docx-0-Gene_symbol
Caption: 107 were downregulated in NSCLC (Figure 1). A full DEG list is shown in **Supplementary Table 1**
Genes (112): A2M, ABI3BP, ADAMTS1, ADGRF5, ADH1B, AGER, ALPL, AOC3, APOD, AQP1, AQP4, ASPM, BTNL9, C11orf96, C5AR1, C7, CAV1, CCN2, CD36, CD93, CHRDL1, CLDN18, CPA3, CRISPLD2, CXCL2, CYP4B1, DCN, DLC1, DMBT1, DNAAF1, DSP, DUOX1, DUSP1, ECRG4, EGR1, ELN, EMP1, EPAS1, F13A1, FAM107A, FBLN1, FBLN5, FHL1, FILIP1L, FOLR1, FOS, FOSB, GADD45B, GPX3, HBB, HBEGF, HSPB6, ICAM4, IGF1, IGFBP3, IGSF10, INMT, ITGA8, LAMP3, LIMCH1, LPL, LRRK2, LTF, LYVE1, LYZ, MFAP4, MGP, MMP1, MMP12, MMP19, MS4A7, MYH11, NDNF, NR4A1, NR4A3, PDK4, PIGR, PLA2G2A, PRELP, PRR4, PTGDS, RGCC, RHOJ, RRM2, SCGB3A1, SELENOP, SERPINA3, SFTPA2, SFTPB, SFTPC, SFTPD, SLC2A1, SLC39A8, SLIT3, SLPI, SOCS3, SOD3, SORBS1, SPARCL1, SPP1, STEAP4, SUSD2, SVEP1, SYNPO2, THBS1, TMEFF2, TOP2A, TPX2, UBE2C, VEPH1, VWF, ZFP36
